Paper: PMC5343966
Gene lists read by software from the paper's tables and supplementary files (Rummagene). Names were converted to human gene symbols, whatever the organism studied; row order is not kept.

Column: ijms-18-00432.nxml--Human_Homolog
Caption: the core spliceosomal machinery to conduct splicing is evolutionary conserved between animals and plants (**Table 1**)  Plant splicing factors and their human homologsU1-70KSKIPTFP11GEMIN2SPF27Prp19CDC5LPrp6Prp31
Genes (5): GEMIN2, SNRNP70, BCAS2, PRPF6, CDC5L
